Paper: PMC3377853
Gene lists read by software from the paper's tables and supplementary files (Rummagene). Names were converted to human gene symbols, whatever the organism studied; row order is not kept.

Column: v1.xml-Table_3-Gene_Symbol
Genes (59): IL1B, CD1C, BPI, C8A, CD3G, IL1RAP, LY9, SWAP70, TLR5, NBN, SERPING1, DEFB123, H2BC11, CCL8, PF4V1, CFD, CD79B, IFNL1, CCL5, S100A9, BLNK, CD79A, DEFB132, IL10, NFAM1, S100A12, ADORA2B, IL36B, RAB27A, BTLA, CCL1, CCL20, CR2, CXCL10, C1QA, TLR10, C1R, IL1R1, CXCL16, LTF, TNFSF10, TNFSF13B, PGLYRP1, APOL1, CCL28, CD19, IL2, BCL3, CD180, EOMES, CD74, CD80, FOXP1, VSIG4, C4BPA, C1S, IRGM, C1QB, CCL2
